Paper: PMC12058788
Source: Rummagene, which extracts columns of genes from supplementary tables. Genes are given as human symbols even where the study used another organism, and not in the table's order.

Column: fimmu-16-1575857.nxml-Table_2-Subunit_Loss
Genes (15): SMARCC1, SMARCD1, BRD7, SMARCA4, SMARCB1, SMARCD2, ACTL6A, PBRM1, ARID1A, ARID1B, NELFCD, PHF10, ARID2, BRD9, SMARCA2
